Paper: PMC5205541
Source: Rummagene, which extracts columns of genes from supplementary tables. Genes are given as human symbols even where the study used another organism, and not in the table's order.

Column: v1.xml-Table_1-Gene_name
Genes (12): DUSP1, ACP1, PTPRJ, PTP4A3, PTPN9, PTEN, PTPRB, PTPN1, PTPN11, PTPRZ1, PTPN2, PTPN6
